Paper: PMC12315878 (part 4 of 13)
Source: Rummagene, which extracts columns of genes from supplementary tables. Genes are given as human symbols even where the study used another organism, and not in the table's order.

Column: Supplemental_Table_S12.xlsx-Random_Subsets-Set_3
Genes (2277): TMED8, SECISBP2, TRAF3IP3, ETV6, KIF17, SPPL2B, COL4A2, NRG2, HDDC2, HECTD2, LAMB1, ASCL2, GRINA, PEX2, JUNB, DLGAP3, ITGAL, ELMOD3, CRELD2, IPO7, AGL, ALOXE3, HP, RIBC2, SON, ULK3, RAD51C, MDFI, KLHL26, APOA1, EHD1, PTPRR, SCN1B, KLHL24, JMJD1C, PAX7, FTL, PTPN18, ZNF629, KHDRBS1, TRIM5, CHKB, ELL2, PPM1A, MCM9, MOCS3, GTPBP2, TLE1, LEKR1, CMKLR1, ACY1, C2CD2, PSMC3IP, BRF2, RFPL2, NUCB2, DPY19L1, TG, SPRY2, XKR8, BBS2, DEGS2, RAD54L, PRRT1, SERTAD4, CMIP, RBMS1, ORAI3, SMARCA4, PLCL2, GAK, ENDOU, SRBD1, CHIT1, GEMIN8, C17orf100, CEP192, MCM5, SAMD15, CHST1, POU3F4, CYP51A1, TRIM8, ALS2, BDKRB1, MMD2, PACSIN2, ZNF772, LIN37, PRDM2, PAK2, TRA2B, NT5C1A, CAPN11, CACNG5, ATF7, RTN4, P4HA2, ZNF165, ZNF384, PNRC1, PADI2, TOP6BL, KCNK9, PIM3, POLR3F, POU4F1, ZNF575, NT5E, USP32, PURG, SLC26A4, SIDT2, SORT1, MTMR4, UBE2K, CNTN3, NAA40, MADCAM1, NHLRC2, HNRNPM, PNCK, PRKAR1B, JAKMIP1, WWP2, NMU, SYP, PCDH20, POLL, PSIP1, TMEM150C, DNAJC5G, ZNF581, ANGPTL4, ITPRIPL1, NUDT4, ARF1, CD70, RAD9B, FLOT2, CSPP1, SKI, SCG3, DHX32, CPSF2, GRB7, UBAP2L, FGD3, TTC8, SYNGAP1, RALYL, DNAL4, PPP1R12C, STIL, ZNF229, NUP50, ABCA4, SHF, ERP29, RDM1, YWHAQ, IRF9, CHRM5, RIN1, SRCAP, PPP3R1, ARPC1A, GABPB2, CNTN1, ARHGEF26, DMAP1, ZNF236, PEX26, DAPK3, RARG, SPPL3, APOC1, PTGR2, DNAJB12, STT3A, UNC13C, RNF187, SLTM, ANKRD18A, AKR1C1, STON2, IMPA2, SNTG2, FRAS1, SPOCK1, USP47, LONRF1, KPTN, DOCK9, SNX3, UNC13A, ADAMTS10, NANS, TRAK2, LRRC8D, BLTP3B, HMGN2, ROS1, SIRAL2, ZNF525, DYM, VAPA, EXOSC5, ITGA3, TRAPPC5, RGS19, NLGN1, NUAK2, SLC38A4, PABPN1, HS1BP3, TMBIM6, FBXL7, ANKFN1, DCP1B, QPRT, EHD2, ASB1, BLVRA, MAP6D1, SRGAP3, MAT2B, IRF7, AFF3, RIMKLB, DPP9, CXXC5, FKBP4, SHMT1, E2F6, CACNA2D4, SYK, MLLT11, NENF, SIL1, CCL2, SETDB2, TEX15, TTC9C, CARD14, PDS5B, MED13L, CNKSR1, OSBPL9, POLR3H, PRKCQ, RBM7, OSGIN2, SDCBP, TRIM26, SNTB2, CARD6, HEATR3, ALG1, ABCC9, OPCML, SAMHD1, KCNJ8, USP45, TLE6, BEND5, DUSP14, CHAF1A, AHSG, CRYGD, CYP4F11, DYRK1A, SORCS1, SASH1, RFC1, ADRA1A, CDK16, TMTC2, ANGPTL5, HORMAD2, CCNDBP1, CRYBB3, DLGAP4, IFI6, SMAD6, TSHZ3, MFSD11, SCN9A, PM20D2, DUSP8, IFT52, DOCK10, DCAF17, SEMA3D, VPS53, MFNG, POC1B, UNC5C, CORO1C, CTSZ, FOXK2, ZNF382, LRRC41, ACAN, RAB9B, ATF1, PCGF6, DDX11, TTYH2, TARBP2, DCTN1, CAMKV, GYS1, PEX5, TM7SF3, ODF2L, EIF2S3, MED23, COL19A1, C1QTNF4, PRKCB, TTC13, SHANK1, PAQR6, DPT, MAP2K5, CGNL1, SYT9, NKIRAS1, STX1B, FAM3A, CEACAM19, CKAP5, E2F1, DOCK5, SCRT1, BICD2, TSPAN2, TMEM198, KIF18B, UPK1B, CTCF, NMRAL1, CTTNBP2, ACTR3C, LDLRAP1, LGR6, NECAB2, CD38, TIPRL, MPRIP, DOHH, CELSR1, PCIF1, DPEP2, DTX1, GPR137, PSMC4, TMEM203, SERP2, RERE, CHRM1, BRD9, SNAP25, CBY1, TRIM65, SLC39A10, THSD1, CARHSP1, ZNF692, PNMA6A, SGTB, PELI2, SRRM5, SH3TC1, HNF4A, CLIP4, MYBBP1A, FOLH1, ACTR1A, ZNF333, ZC3H4, TAC4, SRSF2, SLC7A2, REN, KLHL12, ADARB1, CARM1, CCDC47, POLR3A, KCNK12, AXIN2, TSNAXIP1, MAEL, CNGB1, USP43, RSPH3, WNT10A, TRAPPC6B, SULF2, PILRA, TFEB, THY1, CNTNAP1, CAMKK2, USF2, PHACTR1, FLT3LG, SSR2, TMBIM1, PNO1, SH2B2, SHANK2, SYNPR, SPTAN1, ZBTB4, ZCCHC3, KDM2A, PCDHGA3, CFB, CUX2, GNLY, GPR161, XRCC6, KCTD21, ALDOC, GAL3ST4, CMTM3, VEZF1, QTMAN, RETSAT, TACC2, DNAJC5, CELF3, GTF2IRD2, TIAL1, SLFN5, UBA52, BCL6, EPHA6, DCAF15, EIF2S1, FAU, RPAIN, RFWD3, EWSR1, TGFB1, VAMP2, ARL5A, ADK, MEIS2, MYH11, RAB6C, DNM1, MBD1, GRIN2B, DDX47, ARHGAP27, NOXA1, PEPD, TMEM47, SLC13A3, BTBD3, CHST5, ABCF3, COL23A1, CHRNA1, PGPEP1, IFI35, OSBPL8, R3HCC1, CDH8, ERF, TOR2A, SETDB1, SLCO1C1, ARMC6, RBMXL1, GABPA, ATF3, ARHGEF10L, SYN2, DISP1, TMEM44, GJA9, ZNF365, AJAP1, HAUS7, PDGFA, PTPRN2, GUCY1A2, SLC27A1, GYG2, C1RL, DENND4B, BMP4, CIB2, GABRA6, LRP1B, ACOT1, ADD3, UBE2F, TMEM81, PACSIN1, TRANK1, PPP1R7, HEXB, CSGALNACT1, PARP9, SUB1, ESRRA, CSMD1, CGREF1, DHX37, RXRA, LRCH1, FAT2, DHPS, ZNF672, SLC12A2, ZNF48, OTUD7B, TTC29, NMI, EIF4A1, TMEM86B, WNT7B, DAZAP2, ATIC, MAD1L1, TGFB2, GZF1, PRPF40B, ADAT1, ZNF483, CADM4, TPST2, TTLL11, ZNF678, CCNE1, CHMP7, ZNF589, MESP1, GSTO1, DENND1C, RNASE6, NNAT, PAK6, ANKHD1, USP15, AMH, HKDC1, OXGR1, PMP2, CXCR4, FAM184A, ANKRD12, PIP4K2A, PCDHB13, DPF1, NUDT22, PABPC1L2B, IL20RA, MVP, C9orf85, ETNK1, POFUT1, IFFO1, SERINC3, NPEPL1, NME5, CTDSP2, PITPNC1, POU3F3, VPS26A, ZNF677, RHEBL1, FZD9, PTPRJ, ZNF433, IFT172, CKAP2, TNFRSF6B, SFTPD, PSTPIP2, ATF7IP2, RNF207, USP38, SREBF2, LRCH3, VWDE, LARP1, MDGA1, SYT12, CDK10, AAMP, FRMPD4, DNAH11, HSD17B14, BEST4, SKIC2, CIC, CST3, AHSA1, PHC2, ZFP36L1, IDO1, ALG9, LRP10, PNPLA2, TXNL4A, PIGK, GSTM3, ANKRD27, ZNF233, COL4A3, SMURF1, PYROXD2, TNFRSF14, EEA1, MTUS2, WIPF2, ZNF665, PAQR8, AMDHD2, RWDD2B, TMPO, FKBP11, GPR6, MAP7D1, DCLRE1B, C9orf43, PLA2G5, HERC1, RAB40C, PALM3, FHAD1, USP49, CPNE7, ANXA4, DCAF12, ARHGEF6, VIPR1, SPTBN2, WFDC2, MSH6, GPR108, ZNF74, VSIG1, SLC12A8, PIP5K1B, DNAJC6, KCNV2, HRK, FANCL, WNK2, RAPGEF6, ATP6V1G1, SNAP23, RBM5, UNC45A, TMC6, PHKG2, CCDC88C, KPNA2, ZBED5, RABGGTA, C1orf198, LIPI, UAP1, GPR107, WDR24, PLXNC1, PYDC1, TMEM106B, TMEM145, ALPL, HSD11B1, HDAC9, ULK1, CLU, C1orf87, LCMT1, MAPK3, ORMDL3, WNT9A, RASA1, TSG101, DLG3, KBTBD6, GDI2, CCT3, FNBP4, FAT3, MMP16, ZC4H2, SH3GL1, ZNF326, NTN1, SLC24A2, WFDC1, PARP3, FXYD6, ASPH, CASZ1, MUS81, ZNF700, DCPS, C5AR1, OSBPL10, LMF2, LYVE1, CEACAM21, CTXN3, LCN12, ZFHX4, LRRC20, ATP10A, GPN1, ARHGEF10, LCNL1, ORC6, VSTM2A, CSF1, TMSB10, ZNF184, PPA1, KLHL8, FBXO22, ZNF285, BCAS4, CHLSN, ZNF579, ZNF529, APBB1, ZFYVE28, SCUBE2, FHL2, CSNK1G2, TSLIG3A, CALCR, KIF6, ARHGEF1, TLK1, CDC42EP3, DUSP1, SIN3B, FUT2, BAP1, APBB1IP, CABYR, RINT1, INTS4, STAT5A, EIF2AK4, NDFIP2, DGKI, DLG1, KCTD7, MMP14, SMTN, KNTC1, SNX18, CYP2C8, PLAT, PNPLA5, SHD, AGPAT3, DRC10, CNNM4, EIF4B, COL16A1, TMEM25, TP53TG5, SH2D4B, MAN1A1, MSI2, COTL1, CFAP263, CARD11, SCMH1, SWAP70, MED8, TAGLN3, DHRS3, ZNF311, BAZ2B, BIN3, DNAJB11, PPM1M, MAFB, SIPA1L2, RTF1, FGF12, ARHGEF16, SETBP1, MFAP3, BRAP, HTR3E, PRAM1, CPXM2, ITSN1, RAB42, ARG1, FEZ1, USP53, KLHDC8A, CRY2, MTMR3, MAN2B2, SMOX, PTGS1, TMUB2, RAPGEF1, ARK2N, SERPINB1, IQGAP1, UBE2QL1, EFHC1, TMCO6, VAV3, LRRC49, SPATS2, PTGES3, EHBP1, RBFOX2, SYT2, LCTL, APLNR, GPR61, TNIK, C5orf24, NEK4, CHKA, ZNF573, MAF, GTF2F2, TM2D3, LENG8, ACVR1B, PIGS, FGFR1OP2, EZH2, GRIK1, SPATA13, LMBRD2, UBFD1, BIN1, REV3L, NETO1, DPYSL2, TMEM171, CFL2, ANK2, AMFR, TRAPPC4, HAPLN2, CD244, DLG5, ZNF207, PCDH15, TEK, GPI, RHPN2, RECK, SPCS1, PPL, ATN1, THBS4, ALDH1A1, SAG, CLEC2D, CPEB2, PDLIM4, SLC22A17, DOCK8, RNF212, TRIM2, DBH, PSMA4, DUSP2, FBXO21, DPF2, UFSP2, KDM6B, HEPACAM, KLF15, SIGLEC11, HSPA1A, MAP2K1, RDX, SEMA6D, MAP3K12, NRSN1, POU5F1, PMS1, LMO3, BCL11B, SLC16A9, VCF1, VCP, SLC35C1, ATP2C2, SETX, MBP, SAMD10, NUP88, STRADA, SLC6A9, PCBP3, TLE2, RBM8A, CLDN7, ZNF558, KCNMB4, ZNF135, MAD2L1BP, UGP2, SCAMP1, HSP90AA1, FZD6, TDRD1, OR2AG2, ZNF671, ANKRD13A, MED22, CAND2, NCKAP1L, COG5, BMPER, SYNGR2, PIM1, AEBP2, COL8A1, ATP6V0E1, RSPH9, ANLN, PPFIA2, SLC41A2, MEGF10, SLC2A5, UNC80, AHDC1, CDR2, FOXG1, BEND6, HAS2, PDCD5, LCP1, COPS3, PPP1R1B, TMIE, PEX19, FMNL1, RHOBTB3, PIK3R6, PSMC2, PEBP4, FGR, RNFT2, C14orf132, CASP8AP2, RGS9, KCNH2, HMSD, STOML1, RNASEL, SAMD4A, ZNF639, GNA15, CNPY3, BCAR1, EZH1, TMEM50B, ANO3, TLCD1, JSRP1, COPS8, MOV10L1, GRIK5, UBE2Q2, EDF1, ZNF652, HCRT, FGFR3, BACE1, GSTM4, MOAP1, CCDC88A, TSPAN13, STX10, NEO1, KIF2A, THAP5, ACOX3, EFNA3, FBXO46, LIN7B, VWC2L, FZD10, PRSS27, RBX1, CDYL, LRRC4, SLC37A1, ARPP21, SERPINF2, UBE2Q1, GTF2H3, CYP1B1, ALCAM, RCBTB2, L3MBTL4, NCDN, LYN, SYCE2, ZNF536, ATP9A, ATP6V0C, DDB2, TRPM4, MST1R, WDHD1, COL4A1, MYO18B, SEC14L2, UBXN10, RBM26, TMEM86A, CD4, KCP, FBN2, PRC1, NTM, DYNC1LI1, FBXO6, ARX, ARHGEF33, CELF1, MS4A6A, FOXO3, ZNF3, ARFGEF2, C1orf162, DLX5, LRRC8A, DHX16, CUBN, SBNO2, PDZRN4, TXLNG, EPHB2, MXI1, TSPAN15, PLOD1, ATP8A1, NLK, CBLN4, XAF1, WEE2, SMS, GOPC, SLC45A3, EFCAB5, TMEM51, HSF2BP, POLN, MYSM1, RPRD1B, CPO, MATCAP2, AIF1L, TBC1D4, RFC2, CCDC9, SNAPIN, PAN2, TEKT5, SP3, MX2, RAI1, KIAA1958, SOX30, GRIN3A, IER5L, FAM149B1, RHOBTB1, DBX2, SERPINI2, NOL4, RLBP1, NUDT10, RASD1, SNAPC4, TMEM129, FAM194C, CREB1, IFT88, TMEM231, IGSF21, PPIC, SH3RF2, PITPNA, LARP1B, TTC12, CYP2E1, VEGFB, KCNS1, SAR1A, ATP2B1, PRMT8, MAP7D2, NCOA7, GPM6B, ZBTB44, TOLLIP, NINJ2, NAA50, SV2A, SGIP1, MAPK13, SPATA22, NEDD8, SUV39H2, KLHDC4, LOXHD1, TECPR2, AKTIP, IFT54, SBNO1, BATF3, SRRD, PLP1, EFCAB10, MAPK12, RAE1, HBQ1, ZMYND11, KDM5A, NIN, FAM110C, DDAH1, CCDC57, ELMO2, LUZP2, EPB41L4B, ARID5A, LCA5L, CSTB, SUSD5, ALG14, PAX6, PTCH1, COL13A1, BCAT1, PPRC1, CSPG4, MAG, TUSC1, HIP1R, VSTM2B, NRG3, RAB11FIP1, IKBKE, LDB2, DIO2, SPINK2, LDLRAD3, ZNF709, MCTS1, HRH1, CTNNA2, TMEM125, CAMK2N2, PRKCI, DYRK2, ZFTRAF1, CALM1, DKK2, UCHL3, ABR, SUMO3, AGBL2, DMRT2, PTH1R, HPCA, STK11, SOX6, DDX54, PHKA1, ZC3H13, C1orf122, SLC22A24, GPD1, AHCTF1, SIK2, RNF32, CD69, ABCA8, UPF1, ZSCAN20, SERPINE1, GCH1, SEC63, HAX1, SSBP4, SRA1, PARVB, LILRA1, KLC2, MPP3, CDC42SE1, TRA2A, IPO13, MKNK1, UBN1, NEK6, GRIK4, PLXDC1, NUFIP2, EBNA1BP2, ZNF385A, OTOF, SLFN12, GARIN1A, BOP1, EHD4, RFFL, ADAMTS6, HCST, LILRB3, PLD1, TRIM29, SMAD1, MYO1F, PGAP2, ZSCAN5A, MTMR10, LHX6, ZNF235, MORF4L1, ZIC2, SETD6, ETS1, ST8SIA3, ANKRD13B, NAT9, GPR26, AMPD3, SLC38A9, SMG1, TRIB1, GLUL, CORO2B, TMEM144, NAV1, CRYBB1, FAM117A, POGK, FITM2, MAL, ARHGEF2, SLC22A8, IKZF1, BSCL2, ISYNA1, ZNF784, UNC93B1, MGRN1, SLC4A2, FGF1, VTI1B, ARCN1, RHOA, RNF216, PNKP, TIMP3, MMD, PLEK, CHPF, SRRM3, ZFAND5, B3GALT5, CDCA4, LHPP, EPM2AIP1, IL1RAPL2, GPT, ADCYAP1R1, CRYBB2, ZNF846, HECTD3, LTBP1, PCF11, MYL12B, MTF1, CDCA3, TEX264, TXNDC11, JOSD2, C2orf76, PRDM16, BMAL2, XYLB, ZNF804B, ANKLE1, DYSF, DBR1, DENND4A, DCST2, AQP11, ARL9, TMEM63A, OLFML2B, CIDEA, SIRT7, ABLIM1, NHSL3, UBE2D2, FOXF2, JAK3, ZDHHC12, TCF25, PTPRE, TRIM59, EXOSC1, AKAP8L, KCNC4, STARD3, BAZ1B, CSNK1E, CECR2, HAUS4, ARIH2, CX3CL1, NSF, IFIT5, SETD7, SLC38A6, DFFA, LONRF2, CMTM7, NHS, ROR2, ADAMTS4, PABPC4, CALM2, TRIM36, OGFRL1, SLC35F1, LRRC40, PMVK, PLXND1, CACNA1G, TLR8, ADAM22, ERAP1, TNFRSF10C, NPAS2, MED20, SAMD8, GRIN2C, PHF20, NHSL1, NTAN1, ADAD2, ABCA7, DNAJC25, CA9, GRB2, CRADD, NF1, NBEA, F2RL1, DOCK4, SLC6A1, APPBP2, CES4A, POLR2C, CACNG3, HS6ST1, SGMS1, MND1, RALB, GNB3, TCIRG1, PREP, MPZL1, SLC14A2, PIP4K2B, OTUD3, NCOA1, TAF4B, PLEKHG4B, C1orf54, MTA3, TRPV2, LRRN2, TNFRSF25, HMGXB3, RASSF5, VIM, ENSA, PFDN5, LNPEP, NGEF, AFAP1L2, RASSF10, TNPO1, UNC119, TAF15, N4BP3, C11orf96, SMO, ZCCHC9, DSCC1, GNG4, TCFL5, ZNF521, SUGP1, SIRPA, TMEM176B, TFAP2C, CDC42EP4, CIMAP1D, ZFYVE27, CASP1, TRPC4, WDR26, ITPKA, GALE, SLMAP, FAM76A, SCHIP1, MLXIP, TNR, WDR5, RND3, DRG2, SOHLH1, LPL, ST3GAL3, AHNAK2, TMEM91, MMS19, ERBB4, TLE3, PTPRH, TMEM9B, PRLHR, CXXC1, SLC16A10, ANXA6, ZNF471, IPPK, UBE3A, PRKCE, ROBO2, ZNF251, LIMD2, FOXH1, ITGB8, SNN, FAM81A, RGS3, ELOVL5, ZNF276, IPO5, GALNT13, BLCAP, ZNF598, ZNF564, CCT7, TBC1D22A, RAI14, PFKFB4, RNF182, CALN1, CLN5, HEPH, VLDLR, EIF3K, TP53BP1, RAP1GAP2, ZNF555, OPN4, GNG7, MDGA2, DGKB, RHBDL3, GABRA1, GMPPA, DERL1, HMOX2, ATP11A, PBX3, MEF2B, FSTL4, NRP2, EPS8, CADPS, PCSK4, RNF135, NOTCH1, FBLN2, AMZ1, KALRN, NFATC3, IL21R, HCN3, SYTL4, NOL3, SPIN3, FGD2, CEP63, SEMA6B, NUP98, SOCS5, THUMPD3, ZEB1, ENOPH1, RNF150, ORC3, GPCPD1, MTHFR, C11orf68, FLRT2, CYP4Z1, ENTPD4, PRDM4, CTU2, ZNF334, NAALADL1, SS18L2, CHAC1, PPP1R3A, LTA4H, DPH3, GINS3, KCNIP2, TBC1D1, C1orf141, C8orf76, FYRD1, IQSEC3, PLEKHA4, MAP4K1, ATP8B1, ZNF143, ALDH3B1, TGFB3, ZNF627, CUTA, NACC1, CYB5D1, SFT2D1, GPR153, PEG3, BAG5, CLDN12, ARRB1, MTSS1, CD300A, AP2A2, ZBTB37, LMNB1, ARMC8, MUC1, AOC2, EPB41L1, EGFR, SMPD3, FRMD6, RHBDF2, CLTCL1, KIRREL3, GLT1D1, ARPC5, HAPLN4, LMF1, LARP7, GMCL1, TJP1, GPAA1, GALNT10, EYA1, MAGI1, EDNRB, TGFBR1, FERRY3, B4GALT6, TNPO3, CATSPER2, SH3GLB2, SORCS2, INO80E, BRI3BP, P4HA3, GALNT3, CLEC12A, SMAP1, GOSR1, HTR1E, PPIL4, STK24, SLC7A11, ARFGAP2, CDC25B, CDK5R2, ABCG1, HES1, AP1G2, PDLIM7, TFIP11, POP1, RNF128, CASP7, RHPN1, RIT2, HS3ST5, TRIM3, HUS1, EXOSC3, TSHZ2, HEATR6, ITGAX, ZNF512B, APOBEC3C, PLIN3, JMJD6, TFE3, INHA, LMNA, PANK1, MPP7, ARK2C, FSIP1, ARAP1, PACRG, NOS2, VCL, THOC7, LRRC4B, AHNAK, ADAM10, ARRDC3, ROGDI, RIMS4, STXBP2, ZNF273, AFMID, UBE2V1, CNTN5, INPP5D, ARHGAP44, KCNQ2, CLSPN, TRMT11, PTPRK, SEMA4B, SRM, UBE4B, CD37, CYP19A1, SLC35F4, LSP1, ZNF774, KCNK10, SEZ6L, RS1, MNT, ZFP36, SLC4A3, RNF112, ZNF230, SAA2, PLEKHA5, RAPGEF3, ARRDC5, TUFT1, RABIF, TPM3, IGSF3, WSB1, ELK4, CYGB, PRICKLE2, CTNND1, MED26, SRGAP1, CIRBP, PUF60, SLC41A3, KDM3B, LAMP2, HNRNPH1, ZRSR2, C3orf22, DENND1A, SH3BGRL2, ELOVL2, WIPF1, LIPA, VEPH1, PLCB3, LRPAP1, PTMA, CLEC16A, TBCK, LFNG, WNT6, RAB11FIP3, ZFHX2, STON1, MIB2, RPUSD1, DNAJC12, PIKFYVE, CCDC82, RCN3, FRMD3, CNNM1, FBRSL1, RAB1A, CDC7, UBTD1, MRAP2, ANKFY1, SUPT7L, EXT1, ELFN1, BRSK1, ATP2B2, JOSD1, KCNN1, CYP2J2, MRC2, ATRNL1, SULT1A1, CELA2B, UBIAD1, TRIM9, FBXO25, NUP107, SLFNL1, GALNT8, COL10A1, GFRA2, TTLL1, ABHD6, GARIN5A, PTCHD1, LIMD1, RFX4, CEP350, GRHL1, TNFSF12, STRAP, RLF, BTD, LRRC2, GRIA1, ACBD7, ANKRD39, LAYN, DRC12, CNOT7, UACA, BCAS1, BRD10, ZYG11B, NOP2, CHID1, ZNF703, CHMP1B, RASSF4, STARD9, EFNA4, DEF8, ZNF200, SNED1, GNGT2, CD7, PKD2L2, WIF1, HSPA8, ABL1, TTC27, ZC3HAV1, RNF214, EPDR1, PCDHAC1, FBXO41, SUMO2, BRD7, MLXIPL, STK25, SET, UROS, HIRIP3, MTAP, PKNOX2, RUNDC3B, RAP2B, ADAMTSL2, RAC2, EPHA3, NPEPPS, ZC3H12C, MOCS2, CAPN14, PLA2G4C, ZNF280D, TBC1D2, SMARCD1, ZIC4, CD164, LBH, PRCP, ZNF2, CAMK4, PRR16, PSMD8, SPEG, FGF9, NEB, SCARB1, GNG13, CLEC4A, JAM2, ENPP5, NWD1, RELB, ATXN7L2, NFIC, PPP4C, STARD5, TTC3, RBM11, NAE1, GFRA1, FAP, MSH4, CBLN2, RBM12, GXYLT1, IER5, NOC4L, SLC7A6, ARHGEF12, DCAF6, SPMIP2, ZNF783, FSHR, CNPY2, CDC45, SIGLEC10, CEP170, NOD1, MEF2C, KCNQ1, PIAS1, IZUMO4, ACSL4, SRGN, ARMCX5, DORIP1, GPSM1, LCAT, TRIM56, TRIM47, BANK1, ENGASE, SLC7A10, SLITRK4, SHISA9, SENP5, PTGIR, TOX3, CINP, FAS, CABLES2, ENAH, GLCCI1, CLK2, UBE2M, SMAD3, DSTN, CDYL2, NHP2, ZNF219, JUP, CSNK2B, LAMB3, GABRB1, ATP2A2, SMYD4, PFN2, EVI2B, MYO10, GIGYF2, CHN1, NEDD4L, GRK6, PLCXD3, ANKRD16, CPNE5, CD72, SEMA6A, HDAC4, SOX9, GGCT, NSUN5, TCTA, ZNF486, TTC9B, CD33, PCMT1, KY, SFN, GAB2, PDCD6IP, NCAPH2, PTK7, NPHP4, PDGFRL, POP5, ADAMTS7, PSME2, HMBS, GAMT, CRELD1, DNTTIP1, PDIK1L, WDR47, GDPD5, HUNK, MLX, SLC12A9, GSPT1, TMEM170B, DGCR2, GOT1, WASF3, MOB2, SLC38A7, RIGI, BMPR1A, SRSF5, CPEB1, SAT2, CASD1, EYS, SLC39A3, SGCE, MBD3, DKK3, ADAMTS18, C1R, ZNF497, GPC6, TMEM64, POU3F2, CALHM1, VAMP8, DCLK1, HIPK2, POLR2F, ELL, SMAP2, GNG3, DNAJC27, ENPP6, ARID3B, ATF5, ARMC2, ZBTB20, IL17D, ZFAND6, SDK2, LGI3, HR, TUBA1A, L1CAM, NEDD9, COL9A2, SACK1H, SLC22A6, APP, NOTCH2, RBP4, THRB, PEAK1, CHD5, ZNF708, NEK10, ARSD, SEC24D, RHOQ, NCAM1, PTPRB, LGMN, NTNG2, ARHGEF40, ARL11, SNRNP200, TRIM6, CELF2, CPXM1, TXNIP, XKR6, NXPH2, HOOK1, UBE2G2, NRAP, IQSEC1, CTSF, PAQR4, DAB1, SORBS2, RPGRIP1L, AKT2, PPT1, B3GALT6, MLF1, TPX2, TMEM59, POLE3, HIGD1C, AK7, GNB5, NDST1, SH2D3C, LGI1, IRAK1BP1, EFEMP1, SOX21, SDF4, CAPN13, SPTBN5, INPPL1, ERRFI1, MOXD1, PLOD2, ZC3H14, RAB4B, ZNF274, COL9A3, ABCC8, TUBA4A, FBXO44, SIK3, SIGLEC14, MARK1, APBB2, EXOC4, ZNF160, RAB36, SGPP2, PLSCR1, EEF1A2, CREG2, TSPAN33, PDS5A, BNIP1, SHPK, MMP2, ATXN7L1, GGA2, NMNAT1, CHST8, SORBS1, S100A14, MCRS1, ARHGAP31, CIDEB, UEVLD, TMEM59L, RAPGEFL1, FXYD2, PIP4K2C, KIDINS220, GALNT7, FAM193A, UCHL5, ZEB2, TRERF1, GLIPR2, PLA2R1, WDR54, LLGL2, ADAM12, MAPKAPK5, CHRD, GLIS2, TRAF3IP2, DLEC1, TGDS, AACS, SORL1, RBM34, MYCBP2, SYT11, FAM107B, OSBPL5, SPARCL1, RELT, MAP7, TMEM132C, KCNB2, NDRG2, ANKRD24, DAAM1, CC2D2B, FNDC5, MYLK4, LTK, ERBB2, CTSK, MED10, POU2F1, C2orf81, RGS10, FBLN7, LPAR6, HRH3, LY75, ANKRD46, ZBBX, TC2N, KCNMB1, EFNA1, ISG20L2, PPARGC1B, CDKN1A, MORN3, ELOVL3, SHISA4, FLNA, SLC38A1, STAMBPL1, CTXN2, CDR2L, B9D1, CDCA8, PI4KA, TYW1, AGAP1, CDK6, ZNF831, FIBP, HFE, ESYT1, KCNT1, SRPK2, CNOT12, KSR1, HS3ST1, PDE8A, CD47, PTBP2, SH3BGR, FANCA, GGNBP2, PPP1R1A, ENTPD2, SNX22, ZNRF1, ZNF154, HEXIM1, FAT1, LRP4, CAMKK1, GORASP1, FRAT1, REEP4, LHFPL2, TMEM98, PHIP, PODN, ZDHHC22, SVOP, NXF1, STX11, UBE2G1, BTBD17, PXT1, CLASRP, DIDO1, KIF3B, NBEAL2, CTDSP1, KLHL35, NME7, BEND7, RPA1, NAB1, MESP2, VMA21, SEC16B, ZSCAN30, TLR6, NIPA2, SLCO3A1, DRC5, CAMK2B, CENPK, ADIPOR2, NR4A2, EPCIP, INSIG1, CRYM, NAGLU, LGR5, NDRG1, SENP6, NRCAM, ST3GAL6, TMC7, TLE4, ASTN1, EIF2A, PPM1G, BATF, PARP4, PRPS1, GPM6A, ATP6V0B, ANKMY2, NPFFR2, KRT5, CLSTN3, YTHDC2, GNAI3, STK38L, ATP13A2, SNRPB, PSMD10, KCNH7, HMG20B, ZNF580, AGTPBP1, NPTX1, SLC29A3, CNRIP1, L3MBTL1, TRPA1, FSD1L, ANKRD45, TEAD2, PIP5K1A, GLIPR1, CD68, OSMR, DRD4, ADCY7, C21orf91, PPP1R16B, PMM1, POP4, EMB, ANKRD7, PELI1, FBXL22, CUEDC1, FA2H, SLC35F3, ACER3, SPECC1L, PPM1E, CNTN6, PRR5, NXN, NRIP3, RALY, RACGAP1
